Gene lists read by software from the paper's tables and supplementary files (Rummagene). Names were converted to human gene symbols, whatever the organism studied; row order is not kept.

Genes (10): AVPR2 IL6 SOD1 APEX1 CAD LCT COMT LYST MYB ABCB6
Column: ijms-19-00335.nxml--Genes
Caption: gene expression on phenotypic traits of transgenic plants can be directly observed and identified (**Table 1**)  The function of typical lignin biosynthesis-related genes reported in the last 5 years4CLCCRCADMOMTCOMTCSECCoAOMTHCTF5HPODLACABCMYBMADSHSFSODAPXDIRCHS

Paper: PMC5855557
